Paper: PMC12534020
Gene lists read by software from the paper's tables and supplementary files (Rummagene). Names were converted to human gene symbols, whatever the organism studied; row order is not kept.

Column: parasite-32-67.nxml-Table_1-Gene
Genes (8): MT-ND3 MT-ND4L MT-ND2 MT-ATP6 MT-ND1 MT-ND5 MT-ND6 MT-ND4
